Paper: PMC11531453
Gene lists read by software from the paper's tables and supplementary files (Rummagene). Names were converted to human gene symbols, whatever the organism studied; row order is not kept.

Column: 12672_2024_1467_MOESM2_ESM.xlsx-Table_S1_Differentially_express-Table_S1_Differentially_expressed_genes_in_U251_and_U251-M_cells
Genes (133): C2orf15, COMMD3-BMI1, RFX8, ZNF423, CMPK2, NOG, HMCN1, FOSL1, THSD7A, BTG2, KCNIP1, NLRP1, AOX1, SOX21, LRRN1, TNFSF18, REEP1, PCSK4, ANKRD6, SPX, SLC2A12, MPP4, FGF1, RSAD2, FLG, GPM6B, CFH, OLFML2A, PCDH1, BASP1, MX2, PABIR1, RNF43, NT5E, SERPINA3, PIK3C2B, ZBTB38, SPAG8, PEX5L, ADAMTS7, CXCL3, CSGALNACT1, ISY1-RAB43, VAV3, EDN1, IL1A, ENPP5, SHC4, ZNF696, PI15, APLN, CCND1, COL17A1, HSPA6, STC2, RYR2, RAB11FIP4, PEX11G, IL23A, WNK4, SLC38A3, ELF3, KRT13, SLC29A4, LRATD2, DUSP6, SLC16A10, ROBO4, PALM2AKAP2, PKD1L2, SUSD4, NPIPB5, SEMA7A, NELL2, PLEKHS1, COL14A1, PALM, RAPGEF5, BMPER, F3, COL13A1, MGLL, HRH1, LIPG, MGP, OAS2, ADAM23, EFHD1, CP, RCAN2, SLC25A27, ZNF488, ASPNAT, NPY1R, MSI1, TIMP3, ACOX2, EHF, EMP1, NAP1L3, MMP7, CXCL14, GLDN, NMNAT2, PLAC8, GPR162, HS6ST3, SERPIND1, NAV3, FAT2, DUSP2, FAM133A, PLXNA2, PTPRZ1, KLHL11, CXCL8, ZNF385D, TP53INP1, HLA-B, IFI44L, USP2, GALNT17, EPB41L3, CREB3L1, PCYT1B, SPOCK1, WNT2B, FDCSP, GRIK4, ST6GALNAC2, EPPK1, SEMA6A, ADAMTS10
